Paper: PMC12150180
Gene lists read by software from the paper's tables and supplementary files (Rummagene). Names were converted to human gene symbols, whatever the organism studied; row order is not kept.

Column: mmc2.xlsx-Actionable_findings-GENE; mmc2.xlsx-Full_information-ACMG_GENE
Genes (12): APOB ATP7B GLA HFE KCNH2 LDLR MLH1 MSH6 MUTYH MYBPC3 TSC1 TTN

Column: mmc2.xlsx-Full_information-GENE
Genes (14): ATM BARD1 BRCA1 BRCA2 BRIP1 CDH1 CHEK2 PALB2 PMS2 PTEN RAD51C RAD51D STK11 TP53
